Paper: PMC8995899
Source: Rummagene, which extracts columns of genes from supplementary tables. Genes are given as human symbols even where the study used another organism, and not in the table's order.

Column: DataSheet2.xlsx-Sheet_1-Unnamed_1
Caption: Click here for additional data file
Genes (667): CERCAM, CASKIN2, ABCG1, SLIT3, SOX2, PLXNA3, POU5F1, AVL9, HID1, CCDC34, BRCA1, BRI3BP, IL17REL, THRB, TMEM200C, TFAP2A, PIF1, MRPL12, SLC2A3, NUF2, DPYSL2, TUBB2B, HPS5, CAMK2N2, LAMP3, NSUN2, CDCA5, CENPE, FPR1, ZFP69B, SPRING1, PARD3B, CBFA2T3, AGER, ACP6, CD83, LHX6, TYMS, SPC25, DLGAP3, GRAMD1B, MYO19, PLEKHO2, CHEK2, KLF4, SESN1, PLA2G2D, MCC, CFL2, MARCKSL1, ARHGAP31, TLL1, GPR19, COL10A1, DST, BTG2, ITM2C, PAK1, SEMA4B, CRY2, KCTD12, MEOX2, SERPINB5, TSPAN6, COLEC12, ITPRID2, LDHA, GATA6, HLA-DRB5, KCNN4, CDK5R1, CCND2, MDK, PCYOX1, MYH10, CBX7, COL7A1, HOXA5, RPP40, RHOV, PTPRO, MANEAL, LMNB2, EIF2AK1, LRRC15, MSI2, HECW2, SLC6A15, CD244, CAV1, SATB2, CENPN, BRCA2, E2F3, ADPRHL1, CLEC12B, FAT2, KLF6, ARHGAP18, ETV1, SLC19A3, POLQ, FBN2, EDN1, SHCBP1, CCDC137, C1orf21, TTK, RTKN2, PPARG, HEMGN, MAGI1, FOXQ1, SLPI, SASH1, WDR72, KLRD1, TRMT9B, PLA2G2F, HPRT1, TNFSF11, CASP5, LCP1, RACGAP1, COL1A2, ANKRD33B, AHNAK, KIF2C, ABCA12, TRPC4, ADGRL2, AK4, ENC1, SBK1, SLC7A11, RAD51, RAPGEF4, CDCA4, CDH5, PREX1, PHLDA2, S100B, CCNA2, ATP1A3, DNA2, HMGA2, MCM8, DAB2IP, FGF2, SOX4, BORA, LBX2, RADX, TPPP, FZD9, PPP2R2C, TNFRSF13C, PHLDB2, ABCB1, TEF, IFNG, IGDCC4, BMP8A, NCAPG, ONECUT2, TUBB4A, EMP1, HEG1, SNCG, ZNF681, PKDCC, SOCS2, CLDN12, HOXB9, NFKBIZ, PTGIS, CTDSPL, CDC20, RASSF8, ZBTB47, NEGR1, ELOVL4, EPM2A, PLPP3, ZNF106, CORO2B, ZYG11A, TCF4, RRM2, INCENP, CAD, CDC14A, RIPOR1, NPNT, MYO1F, C10orf67, OTUD1, AKAP13, H2BC11, ZP3, FAM216B, KCNA4, SCN4B, SKA1, MYZAP, PEAK1, CHST15, SOX17, KHDC4, ZNF367, CHAF1A, HMGA1, GLIPR2, PTGER4, DAPK1, ANP32E, CIDEC, SLC7A5, ABCG2, SLC16A1, MMP9, ENTHD1, MIXL1, QKI, CHPF2, RNF144B, NR3C2, DLX5, HS3ST1, RRAD, TRAF4, MYLK3, CHEK1, SFTPA1, SMAD6, AKT3, TRIM29, MCM6, CASZ1, SPIB, FAM43A, SEC14L1, XPR1, CDC6, IGF2BP3, ZNF138, SLC5A6, LIMK1, SPP1, ZNF695, MUC21, RGS16, EN2, NPM3, LOXL2, CD69, BIRC5, ROR1, SLC2A14, TWIST1, ID3, POU2AF1, TENT5B, IFITM1, EGR2, AHNAK2, SOX9, ANKS1A, TMEM184A, NPTX1, ARMC12, VASH1, C8orf76, KCNJ8, SCN8A, BMP8B, CDK1, STARD13, MESP2, GPR158, ARHGEF26, KCNA7, HYOU1, MET, SIDT2, PLAU, KCNB1, TGFB2, PNPLA6, PTPRD, ITPKC, ZNF670, ADCYAP1R1, TACC1, PMAIP1, SEMA6A, IGF2BP1, TIMM8A, CHAC1, ETS1, G6PD, NCAPG2, PABPC1, MMP13, SRGN, PLEKHA8, SLC22A4, ITGB8, KIF15, EYA4, MYBL1, ELAVL2, RORA, ZC3HAV1L, SIRPA, RNF122, PRRG3, MAP3K3, H2AC17, SFRP4, F2RL3, OSCAR, PPARGC1B, RS1, ERBB4, SACK1D, FGFR4, DCAF13, ACTBL2, HEPHL1, FAM3C, NDST1, FOXM1, GDNF, SASS6, BMPR2, GLDN, KIAA0040, HSPD1, AKR1B10, DNAJB4, SALL1, ARHGEF6, ANKS4B, ANKRD13B, F2RL1, HGH1, ZFHX4, CTIF, DDR2, OCIAD2, EGR1, KAT2B, BCAN, ASPNAT, TMOD2, SH3BP5, AGMAT, SORD, TUBB2A, KLF10, MCM7, SMTNL2, DLG5, MUC4, DNMT3B, CRIM1, AKAP7, EREG, NARF, PARD6B, MEIS1, HMGB3, TAL1, TRIM2, SLC39A11, MEX3B, TNFRSF21, EZH2, GAB1, PRSS22, ADAM28, CYP26B1, ZNF217, CXCL12, TPI1, ARHGAP6, RCCD1, GINS4, SOCS3, HNF4A, CYBRD1, CLSPN, CEP72, FLAD1, RBMS2, RGS17, SLC16A9, RASSF2, CEP55, E2F7, MMP14, PLSCR4, ZNF556, TMEM63C, ARHGAP39, TMEM255A, KRT6B, SCAMP5, MTMR10, C1QTNF6, ADCY9, HOXD1, ZFYVE9, PRAP1, IL5RA, MYH11, GNL3, TIMP3, CNKSR2, ZNF93, DRC5, ARAP2, HMMR, MTHFD2, SLC28A1, STX12, TK1, CYP2U1, RCC1, LMNB1, TGFBR2, ADAM12, C17orf78, UCK2, EML1, CDKN1C, CCT6A, CIB2, ORC1, ACSS3, NDRG4, ID4, WNK3, AURKA, PCDH9, SEMA6D, MVB12B, KCTD16, AQP6, HOXC6, PDIA6, PLOD2, ZBTB4, EFNB2, HLF, NFATC1, ITGA2, TRPV2, COL3A1, SLC12A7, SLC1A4, RAB11FIP1, RUNX1T1, KIF6, CASKIN1, MFSD2A, RFC4, ZNF423, RUNX2, CLEC14A, FHDC1, PHKA1, DCBLD2, BMP2, MELK, NHSL2, ARL9, GALNT4, CCN2, BMAL2, STARD8, SORBS3, H2BC18, EMILIN2, CYRIA, DUSP8, ATAD3A, PRR5-ARHGAP8, THEMIS2, RECQL4, WNT10A, NUP155, SLCO5A1, UACA, SECISBP2L, RET, DOCK3, CCT3, EPB41L3, GFOD1, SOX11, PKMYT1, TNFRSF11A, GNAQ, MEST, CCNE1, SYNM, E2F5, FAT1, GPM6A, CYP2E1, SLC25A25, ODAPH, SERINC1, FBLN5, DNAH9, SMOC1, PTGFRN, DENND2C, DDIT4, DOCK4, GCNT3, GFUS, PER1, SP8, SRD5A3, SLC12A4, WNT7A, PRICKLE2, REEP1, ESPL1, ZEB1, TFRC, H4C4, LRIG3, ADARB1, NCAPD2, GCLC, RECK, CBX4, CD19, ENTPD7, SMAD7, NECAB1, AURKB, LRRC20, HOXB3, LOXL1, TBC1D31, AGPAT4, TOP2A, RCAN1, LFNG, FBXL7, EIF4EBP1, MYBL2, SPOCK2, UBE2C, SYT7, PHEX, WNT10B, EGLN3, C11orf24, PRDM11, FGA, HLA-DRA, IL1A, KPNA2, SLC6A4, EPAS1, ENPP2, CBX2, LRP8, ATAD5, TGFBR3, HECW1, RAB8B, FURIN, PTPRZ1, HOXC8, KIF23, LEFTY2, PRELP, LIPA, CPS1, ZBTB16, DOK6, PPIL1, AMOTL1, PODXL, PIK3R1, HDGF, PAQR5, DOCK11, PSAT1, ADARB2, FANCA, HOXA10, RAD51AP1, L1CAM, ABCA3, H2BC5, PAX9, HHIP, ALG3, COL5A2, TMEM100, WNT3A, FAXC, PUS1, CDC7, TBX4, CAB39L, SYT1, ATAD2, TNFSF12, BLM, DUSP26, GJA1, BCL2L12, CD44, DKK3, PFKP, GSTM5, TIGIT, WDR62, TNFAIP3, SLC5A3, ANLN, ZNF738, ZEB2, DLC1, ADM2, HEATR1, LDLR, LAPTM4B, CENPK, UBASH3B, PDGFB, ZNF280B, GPRC5A, SLC25A39, CDC25A, INSIG1, CBX3, ZNF107, CDH2, TMTC1, COL1A1, STIL, PGM2L1, TNS1, H2BC12, IL36RN, CHRDL1, UHRF1, SNX25, SNRK, CA12, CCNE2, EPHB2, E2F2, SYNPO2L, PHACTR2, ZDHHC15, CLEC12A

Column: DataSheet2.xlsx-Sheet_1-Unnamed_8
Caption: Click here for additional data file
Genes (617): ZNF106, CDKN1C, FHDC1, PTPRO, EGLN3, ASPNAT, BMAL2, SLC25A25, F2RL1, LEFTY2, LHX6, TPPP, BIRC5, ZC3HAV1L, PXDC1, ELAVL2, SNX25, CD44, RGS16, HMGCLL1, IFNG, CCDC137, SLIT3, SLC39A8, CHST15, SLC6A15, CERCAM, GLIPR2, FAM3C, DNA2, HSPE1-MOB4, DDR2, FLAD1, DAB2IP, ARHGEF6, UACA, SLC5A6, PDGFB, MYOZ3, CKMT1A, ACSS3, LIPA, IGF2BP3, HEPHL1, ETV1, PCYOX1, GJA1, H3C2, CKAP2, RRM2, MYCN, GRAMD1B, PLEKHA8, CLSPN, PTPRD, PRRG3, ARHGEF26, ATAD5, ARHGEF39, GNAQ, LATS2, PLAU, RS1, C11orf24, CYP2U1, DDIT4, PARD6B, PPP2R2C, POTEF, E2F5, CASKIN1, CDCA5, MCC, H2AC25, RAD51AP1, AGMAT, TFAP2A, SLC6A17, OSCAR, WNT3A, SGK1, CCNB1, CD83, CRY2, KCNA7, SH3GL2, HECW2, SEPTIN10, PDIA6, MARCKSL1, ANGPTL3, NFATC1, EREG, HMGA2, RUNX2, DOCK4, TNS1, PLPP3, RET, CBX3, KAT2B, NPM3, ADARB1, TSKU, RNF182, PDZD4, DKK3, SIRPA, MFSD2A, MYH10, PITX2, BRI3BP, BCL2L12, ITGB4, E2F7, DOCK11, SOCS3, LMNB1, NPTX1, BDNF, PIK3R1, SASH1, POLQ, CDC7, ZNF138, CPS1, ZNF107, HMGA1, DCC, DLX6, SESN1, ATAT1, CYRIA, RCCD1, MSI2, LRRTM4, TTK, DNMT3B, WDR72, KPNA2, FAT1, RADIL, CD69, INSIG1, PHKA1, CCDC170, ZP3, ZNF556, ESPL1, EZH2, H1-0, ENTHD1, SECISBP2L, LDLR, TFRC, SNRK, BTG2, SPIB, DPYSL2, GRIN2D, ZNF217, PABPC1, CIDEC, CYBRD1, SORD, ABCG2, ANKS4B, AKT3, HYOU1, SLFN13, RPP40, CA12, TIMP3, TNFSF11, CYP1A1, LOXL1, ANP32E, ZNF492, FAXC, AMOTL1, PFKP, CLEC14A, A1CF, UCHL1, TCF4, ADM2, NCAPD2, TUBB2A, TNFAIP3, RAPGEF4, SMOC1, HOXB3, SCN8A, DLG5, ANKRD33B, CDK5RAP3, ESRP1, RNF122, GALNT4, BHMT2, SMTNL2, CD34, COL1A2, DPF1, NME4, ARHGAP39, GPR158, COL1A1, WNT7A, FGFR4, LDHA, ITPKC, PLXNA3, RAB19, MEST, KHDC4, TMEM100, CKS1B, HGH1, ZNF681, OTUD1, CTDSPL, HYLS1, CCN2, CADM1, VPS37D, SPOCK2, PLEKHO2, FOXD1, TRIM2, IGF2BP1, SNCG, C1orf21, HOXD1, ACTBL2, AVL9, EN2, IGDCC4, TNFRSF13C, CEP55, SFTPA1, OVOL1, PER1, TAL1, LCP1, AKAP7, PDE1B, ANKS1A, FANCA, DKK1, EGR2, MRAS, NPAS2, CBFA2T3, CAD, PEAK1, EFNB2, ARAP2, GATA6, MMP14, E2F3, GDNF, AGER, HPRT1, ORC6, DOK2, SEMA6A, H2BC12, FGF2, UBASH3B, PPARGC1B, TTPA, CCT3, TFAP4, TWIST1, PHLDB2, ZNF423, PAK1, ETS1, TUBB4A, TMTC1, ACP6, PMAIP1, PRICKLE2, SYT7, DCBLD2, TENT5B, SIDT2, SCN4B, COL10A1, BMPR2, CBX8, SERPINB5, ORC1, UGDH, H4C4, ZEB2, DAPK1, ILF2, TRAP1, NCAPG, RUNX1T1, ZC3H12C, HEG1, GSTM5, NARF, CHAC1, TEF, NECAB1, PUS1, ZNF738, PLA2G2D, REEP1, CTIF, COL2A1, DNAJB4, HS3ST1, EMP1, CRIM1, CCNE2, ROR1, EPCIP, CBX4, WNT10A, DOCK3, ZNF676, SERINC1, GPR19, C10orf105, EPAS1, MYZAP, LIFR, ITGA2, AKR1B10, NSUN2, SORBS3, UCK2, ABCG1, KLRD1, RBMS2, MCM8, SLC28A1, EML1, ARMC12, CDK1, TRIM71, ISYNA1, DLC1, WNT1, CELF2, TMEM184A, TNFRSF11A, KCNJ8, ADCY9, NEGR1, CLEC12B, SEMA6D, CCT6A, FAM43A, SFXN4, RFC4, TRAPPC3L, RHCG, SRPK1, KIF22, BRCA1, SLC6A4, BHLHA15, SLPI, HHIP, SERPINE2, DNAAF3, EPHB2, CDCA4, CASZ1, RCAN1, ARL9, ENTPD7, CNKSR2, HOXA5, TRIM29, PRDM11, ADAM12, COL5A2, CAB39L, TPI1, SLC2A3, IL1A, AHNAK, SUV39H2, PSAT1, PLSCR4, CCL1, PRELP, KLF10, IGDCC3, BORA, ZBTB4, DSP, ADAM28, FOXQ1, LRIG3, NPNT, ZC3H12B, TGFBR2, CIB2, H2BC21, CEP72, CDC25A, RAB15, MAGI1, SALL1, ZDHHC15, SRD5A3, TULP1, LMNB2, ALG3, KIF23, RASSF2, POU2AF1, BMP8A, SMAD6, RHOV, FURIN, DEPDC1, SOCS2, PTGIS, RAD51, SIX1, PARD3B, ZFYVE9, DCAF13, NHSL2, ID4, FBN2, SYT2, ITM2C, MYLK3, KLF4, SRGN, CLIC5, CFAP45, MYO1F, CEP85, KIAA0040, CCND2, SULT1C2, TGFBR3, INCENP, MESP2, TMEM255A, LYPD3, GPM6B, GPR78, TUBG1, DLX5, COL3A1, KCNN4, PNPLA6, ABCA3, MTMR10, CENPK, PTGER4, EYA4, CYB5A, IFITM1, STX12, EDN1, ERG, SOX17, TMEM200C, AKAP13, KIF2C, EPM2A, FZD9, PRR5-ARHGAP8, HSPD1, SCAMP5, MAP3K3, LGSN, F2RL3, SYT5, MET, SACK1D, TRIM72, EIF2AK1, ARC, NDST1, ITGB8, RAB8B, L1CAM, COL7A1, TSPAN6, PPARG, PGM2L1, KCTD16, SMAD7, CBX7, PAX9, AHNAK2, STARD13, CIT, OTULINL, CORO2B, DST, DNAH9, RACGAP1, PRSS22, ZNF367, BMP8B, ZBTB47, SOX2, HLA-DRA, XPR1, RAB11FIP1, TRMT9B, MEOX2, ZFHX4, LIMK1, TK1, COLEC12, SH3BP5, E2F2, HOXB9, AURKB, SLC7A5, TLL1, HOXC6, EGR3, CYP26B1, SOX4, POU5F1, HOXA10, ARHGAP6, GLP2R, ZBTB16, ENPP2, WNK3, AK4, DUSP26, NHSL1, CENPO, RASSF8, PRAP1, MRPL12, GPRC5A, DENND2C, LBX2, STARD8, CHEK1, SEMA4B, NR3C2, RCC1, QKI, CDC6, TRPV2, ITPRID2, TRPC4, GFOD1, RNF144B, RORA, TBX4, SLC1A4, ADCYAP1R1, MUC21, CCNE1, DLGAP3, SOX11, PTGFRN, E2F1, NUP155, HMGB3, ERBB4, FBXL7, ANKRD13B, SPC25, HDGF, SYNM, GFUS, PTPRZ1, MMP13, ZFP69B, PHLDA2, RECK, SLC7A11, PHACTR2, MYH11, H2BC18, ANLN, CBX2, PPIL1, CAV1, SLCO5A1, SYNPO2L, SLC12A4, LAMP3, SASS6, KLF6, TRIM59, ADARB2, ABCB1, MIXL1, CRABP2, LRRC15, SLC12A7, PCDH7, CDC20, TACC1, SATB2, TGFB2, TNFSF12, HOXC8, OIP5, DUSP8, SEC14L1, C17orf78, GCLC
